Paper: PMC5276801
Source: Rummagene, which extracts columns of genes from supplementary tables. Genes are given as human symbols even where the study used another organism, and not in the table's order.

Column: v1.xml-Table_1-GENE
Genes (5): EMP2 EXT1 FOXP3 NPHS1 PLCE1
